Gene lists read by software from the paper's tables and supplementary files (Rummagene). Names were converted to human gene symbols, whatever the organism studied; row order is not kept.

Genes (9): WDR33, SLC13A4, SPG7, ABCB1, RRM1, SLCO3A1, TOP1, WWOX, USP47
Column: 41598_2024_Article_63943.nxml-Table_2-Sample

Genes (316): BUB3, CENPF, GALNTL5, ZNF469, PSMD2, PHLDA1, ADCY8, NSD1, ZNF217, FLNA, RABGAP1L, ADAMTS4, TRIM55, NR1H2, GCNA, EIF3A, PSAP, SEMG1, IREB2, ENPP2, SNAP23, G6PD, CSDE1, CRABP2, POLG, RAD23B, COL3A1, GRN, KIF5B, SPATA31A3, ETFB, TOP2A, FHIP1B, ZNF559-ZNF177, COX4I1, PABPC1, EIF4G2, BLK, ACAN, DDX5, ZFR, NOLC1, RAD21, IFI6, NCOA3, NUB1, SDC4, LTBP2, STARD9, CAPN8, LAMP1, RPL13, RNF10, RHOT2, RHOA, PCDHA3, HMBS, KRT18, S100A9, ETFA, GPX4, NT5E, ZNF428, FMR1, SF3B3, PHF3, SERF2, SMG1, SHANK2, AHNAK2, SCNM1, CMTM8, ILDR2, SLC12A5, TMED7-TICAM2, HSP90AA1, ZBTB40, EEF1A2, OR8U1, ANO1, SCG2, KRTAP5-8, CYC1, TXNRD1, TMEM79, UCP2, MYL6, MYOF, DDX24, WNT3A, MTFR1, WFDC2, CD63, EIF4G1, FBXL4, SNAPC5, RBM25, SPINK13, GRINA, ZNF804A, DDX17, PRPF39, DTX3L, QSOX1, MYO1C, SAP18, CEACAM1, CYP3A5, NFKBIA, VIRMA, SLCO3A1, AGRN, GPR25, PSEN1, DLD, DDX1, CTCFL, NBPF1, S100A16, TMED9, PPT1, GRIN2C, HDGF, KHDC4, SBDS, IFI16, DNMT1, PPFIA4, TRIM39, MROH8, MAML3, SNRPD3, CTTN, STAB1, MATR3, SRA1, GALNT11, CDS2, EIF3H, OR2G3, NRBP2, C1orf167, PGLYRP3, TRIM45, USP47, NDUFA13, SVIL, PPIF, UQCR11, TKT, CUL5, MPV17, NEUROD6, LAMC1, CAPZB, HDAC1, ARHGEF7, ENKD1, SRMS, SPRR2D, AHSA1, EDNRA, MYOZ1, CKLF, GYPB, VAMP7, CD163L1, TDRD5, LDLR, BMP7, TIPRL, HK1, ZFAND5, FASN, MAL2, PPIB, PKM, TP53BP1, RPTN, CALR, LILRB4, KIFC2, LAMA1, PSMD6, SQLE, RPL6, THBS1, LMNA, MACF1, NAA35, NCAN, RYR3, AXIN2, DISP1, SPPL2C, GSG1L, HNRNPA2B1, DCHS2, BAGE5, RPL38, SYPL1, SLC51B, PABPC3, EIF5B, ITGB3, VPS41, SYNE1, PNPLA2, NBPF10, AHNAK, KPNB1, WAPL, NOP56, SORBS3, ARHGEF2, KCNB2, CTDSPL2, S100A6, BICD1, ZNF17, ATP6V0E2, SYNM, CTNNA1, PNN, CELF6, ACTN1, COL5A1, BPIFA3, PSMA4, ZFP36, MRPS31, AKAP8L, MYO16, MAK16, IMPDH2, SUPT5H, PARP10, TMEM132D, PPDPF, GSDMC, EXT1, LUC7L2, MKKS, TTC1, HNRNPU, UBXN4, CDC42BPB, ATP5F1B, SERPINA6, CYP1B1, PLEC, IVL, MYH9, TSG101, SAMD12, TRIM28, UBQLN1, PTPN14, SPTAN1, URB1, XRCC5, NQO1, SVEP1, OR5B21, DCK, NID1, PRAMEF11, BAHD1, DET1, PIF1, CCDC74B, TYRO3, SF3B2, TOP1, APLP2, ZFHX3, SPG7, TASOR2, DEFB129, RGSL1, ZP4, RPS24, GPI, COL8A2, RPL8, DNAH7, RBM20, CPNE7, TTN, SLC25A39, PSMC5, SDK2, CCT3, CANX, COL22A1, KMT2C, SLU7, NELFCD, UBR4, FLNB, ABCA10, EIF6, CCNB1, ENO1, C8orf76, MAGEE2, VAT1, FMO2, TRIM33, ADAM9, PIEZO1, HMGB2, CNOT1, GOLGA6C, HLA-B, ILF3
Column: 41598_2024_63943_MOESM5_ESM.xlsx-Sheet1-Table_S7_Multihit_298_genes_CNV_or_SNV

Genes (297): ENO1, RAD23B, SLC12A5, DDX24, SPATA31A3, ZNF559-ZNF177, MAL2, HK1, PABPC1, OR8U1, KIF5B, SLCO3A1, LDLR, S100A16, IFI6, HDAC1, PLEC, ZP4, KMT2C, TMED9, STAB1, TOP1, ENPP2, MACF1, ENKD1, CUL5, LMNA, SAMD12, SEMG1, UQCR11, HMGB2, APLP2, PSMA4, SBDS, MRPS31, SNAPC5, RNF10, ADAM9, ZNF804A, NOLC1, ADCY8, ZNF217, SF3B3, TMEM79, DDX1, CRABP2, SRMS, SAP18, HLA-B, ILDR2, NRBP2, SNRPD3, HMBS, URB1, ATP6V0E2, SMG1, MPV17, ITGB3, ACTN1, SPG7, PHF3, MYOZ1, GRIN2C, FASN, EIF6, KRTAP5-8, MKKS, CELF6, CENPF, PRPF39, FMO2, NCOA3, ANO1, CAPZB, GPI, AHSA1, VAT1, SDK2, PPIF, CYP1B1, C8orf76, ZBTB40, IVL, EDNRA, SPPL2C, LTBP2, PRAMEF11, GOLGA6C, CANX, CEACAM1, TTN, RPS24, KIFC2, TOP2A, PNPLA2, NAA35, ABCA10, HDGF, MYO1C, UBR4, DLD, CYP3A5, PABPC3, DCK, LAMP1, DDX5, TYRO3, RPL8, CKLF, S100A9, PCDHA3, ETFA, SDC4, S100A6, NOP56, TRIM55, LUC7L2, QSOX1, CTCFL, AHNAK, NBPF1, ZFAND5, TKT, GRN, CSDE1, KRT18, TMEM132D, ZFR, USP47, PTPN14, SVEP1, PPFIA4, GALNTL5, TSG101, TMED7-TICAM2, COL22A1, HNRNPU, AHNAK2, PSMD6, MAGEE2, EEF1A2, CMTM8, SNAP23, COX4I1, SPTAN1, PIF1, NBPF10, C1orf167, PKM, GRINA, GALNT11, EIF3H, SPRR2D, RPL38, MAML3, NT5E, SYPL1, PIEZO1, ZNF469, SQLE, PPT1, PARP10, COL5A1, TRIM45, TXNRD1, IREB2, MAK16, SERPINA6, SYNM, NELFCD, TRIM39, RBM25, LAMC1, TDRD5, MTFR1, FBXL4, DTX3L, SRA1, CD63, OR5B21, PSMC5, CDS2, BAHD1, SLC51B, PSMD2, PGLYRP3, COL3A1, TP53BP1, ILF3, MYO16, PPIB, CPNE7, FHIP1B, CYC1, DET1, LAMA1, MYH9, PSEN1, NUB1, NSD1, NDUFA13, COL8A2, RHOA, RGSL1, RABGAP1L, FLNB, SPINK13, GPR25, AKAP8L, HSP90AA1, AXIN2, EIF5B, ARHGEF7, G6PD, EXT1, RYR3, FLNA, UBQLN1, SVIL, TTC1, CDC42BPB, KPNB1, GSG1L, BMP7, SHANK2, CNOT1, DISP1, KCNB2, CCDC74B, ADAMTS4, POLG, PNN, EIF4G1, RHOT2, NQO1, HNRNPA2B1, GYPB, BUB3, STARD9, RAD21, CTTN, ZFHX3, VPS41, CCNB1, WFDC2, SCG2, CALR, AGRN, DEFB129, OR2G3, ETFB, MYOF, PSAP, GSDMC, RPTN, LILRB4, MYL6, UBXN4, FMR1, SYNE1, TIPRL, MROH8, EIF3A, ACAN, TRIM33, NID1, CTDSPL2, RBM20, SF3B2, SLC25A39, NFKBIA, BICD1, CTNNA1, NCAN, SLU7, MATR3, CCT3, WNT3A, SUPT5H, ARHGEF2, IFI16, RPL13, CAPN8, PPDPF, DDX17, DNAH7, SORBS3, BPIFA3, XRCC5, VAMP7, BLK, EIF4G2, THBS1, DCHS2, NEUROD6, SERF2, IMPDH2
Column: 41598_2024_63943_MOESM5_ESM.xlsx-Sheet1-Unnamed_2

Paper: PMC11183241
